Source: Rummagene, which extracts columns of genes from supplementary tables. Genes are given as human symbols even where the study used another organism, and not in the table's order.

Genes (258): ACOD1 ACVR1 ADA ADAMTS12 ADIPOQ ADORA1 ADORA2A ADORA2B ADORA3 AFAP1L2 AGT AGTR2 AHSG AIF1 AIF1L AK7 AKT1 ALOX5AP ANKRD42 ANO6 ANXA1 AOAH AOC3 APOD APOL3 AZU1 B4GALT1 BCL6 BDKRB1 BMP6 BRD4 BTD C1QBP C1QTNF12 C3 C4A C4BPA C4BPB C5 CARD18 CASP1 CASP12 CASP5 CCL11 CCL13 CCL2 CCL24 CCL3 CCL4 CCL4L1 CCR2 CCR4 CCR5 CCR7 CCRL2 CD163 CD276 CD28 CD40LG CD44 CD47 CD55 CELA1 CHI3L1 CHID1 CHKA CHRNA7 CLEC7A CR1 CRH CRHBP CRLF2 CRP CTNNBIP1 CTSS CX3CL1 CXCR6 EGFR ELANE F12 F2 F2R F3 FAS FCER1G FEM1A FFAR4 FOXF1 GGT1 GGT5 GHR GHRL GHSR GPER1 GPRC5B GPX1 GPX2 HDAC4 HIF1A HMGB1 HMOX1 HNRNPA0 HYAL1 HYAL2 HYAL3 IDO1 IL10 IL12B IL17B IL17C IL17F IL17RA IL17RC IL18 IL18RAP IL1B IL1R1 IL1RN IL2 IL20 IL20RB IL21 IL22 IL22RA2 IL2RA IL33 IL33R IL36A IL36B IL36R IL4R IL5RA IL9 ISL1 ITGAM ITGB6 ITIH4 JAK2 JAM3 KIT KLF4 KNG1 LAT LBP LIAS LIPA LRRC32 LY75 LY86 MAP2K3 MAPKAPK2 MAS1 MASP1 MCPH1 MEF2C MEFV METRNL MGLL MIF MYD88 NCF1 NDFIP1 NFKBID NFKBIZ NFRKB NFX1 NLRC4 NLRP6 NLRX1 NMI NOS2 NOTCH1 NOTCH2 NR1D2 NR1H3 NRROS ORM1 OSMR OTULIN PARK7 PARP4 PDE2A PDPN PER1 PGLYRP2 PLAA PLP1 PRCP PSMA1 PSMB4 PTGER3 PTGER4 PTGIS PTGS1 PTGS2 PTPN2 PTX3 PXK RABAC1 RARRES2 RASGRP1 RBPJ RELA RORA S100A8 S100A9 S100B S1PR3 SAA1 SAA2 SAA4 SBNO2 SEH1L SELENOS SELP SEMA7A SETD6 SHARPIN SHPK SIGIRR SLC7A2 SMAD1 SMAD3 SPHK1 STAT5A STAT5B STK39 TAC1 TBC1D23 TBXA2R TF TFF2 THBS1 TLR2 TLR3 TLR4 TLR6 TLR9 TNFAIP3 TNFAIP6 TNFRSF11A TNFRSF1A TNFRSF1B TNFRSF4 TNFSF11 TP73 TPST1 TRPV1 TSPAN2 TUSC2 TYRO3 UACA UNC13D VNN1 VNN2 YWHAZ ZFP36 ZP3
Column: IPHB_A_1517184_SM6392.docx-1-Gene_id
Caption: Supplement_materials_of_MHT-20180716.docx

Genes (24): BCL2 BTK CHRNA4 ERBB2 F2R FKBP1A FLT3 FYN GRB2 IL4 ITGAL LCK LYN PDK1 PLA2G4A PRKCD PTK2B PTPRC RARA SHH SOS1 STAT6 TLR9 TNF
Column: iphb-56-1517184.nxml--Protein
Caption: bioinformatics, the 32 types of key proteins in the asthma pathway were further explored (**Table 2**)  RNA-seq analysis of lung for targeted protein in asthma signaling pathwayIL-4STAT6C-MAF(MAF)CD40L(Cd40lg)IFN-γ(IFNG)SOS1GRB2TNFα(TNFA)RAC(RAC1)LYNAKT(Akt1)PDK1BTKPI3K(PIK3CA)FYNFcεRI(FCER1A)PLCγ(PLCG1)CHRNA4PTPRCF2RPTK2BTLR9RARABCL2PRKCDSHHFLT3PLA2G4ALCKITGALFKBP1AERBB2

Paper: PMC6237163
